Gene lists read by software from the paper's tables and supplementary files (Rummagene). Names were converted to human gene symbols, whatever the organism studied; row order is not kept.

Genes (7): SPP1 BGLAP CCL2 CFD GAPDH RUNX2 FABP4
Column: mmr-23-05-11989.nxml--Gene
Caption: GAPDH using the comparative 2−∆∆Cq method (23). The PCR primer pairs are shown in **Table I**  Primer sequences for reverse transcription-quantitative PCRALPRUNX2OCNSPP1FABP4ADIPSINPPARγMCP-1TNF-αIl-6Il-1βGAPDH

Paper: PMC7974461
